Source: Rummagene, which extracts columns of genes from supplementary tables. Genes are given as human symbols even where the study used another organism, and not in the table's order.

Genes (6): HNRNPLL, VMAC, SMCO4, CD81, CCL22, METTL8
Column: 41467_2021_22975_MOESM7_ESM.xlsx-4_Genesets_used-Unnamed_554
Caption: the core eTreg cell genes, including BATF, CCND2, CCR8, TNFRSF18, and VDR, (Supplementary Data **4**)  Supplementary Data 4

Genes (5): SMIM15, RPL18, EBI3, SAA4, CDC14A
Column: 41467_2021_22975_MOESM7_ESM.xlsx-4_Genesets_used-Unnamed_555
Caption: the core eTreg cell genes, including BATF, CCND2, CCR8, TNFRSF18, and VDR, (Supplementary Data **4**)  Supplementary Data 4

Genes (6): SMYD2, DCLRE1C, ADPGK, TSPAN13, RFC3, RASA3
Column: 41467_2021_22975_MOESM7_ESM.xlsx-4_Genesets_used-Unnamed_556
Caption: the core eTreg cell genes, including BATF, CCND2, CCR8, TNFRSF18, and VDR, (Supplementary Data **4**)  Supplementary Data 4

Genes (6): PTPN11, EML2, ITGA3, SNAP47, RASAL1, PRKCQ
Column: 41467_2021_22975_MOESM7_ESM.xlsx-4_Genesets_used-Unnamed_557
Caption: the core eTreg cell genes, including BATF, CCND2, CCR8, TNFRSF18, and VDR, (Supplementary Data **4**)  Supplementary Data 4

Genes (5): SLC36A1, PRSS12, SNRPB, IL36R, NOTCH2
Column: 41467_2021_22975_MOESM7_ESM.xlsx-4_Genesets_used-Unnamed_560
Caption: the core eTreg cell genes, including BATF, CCND2, CCR8, TNFRSF18, and VDR, (Supplementary Data **4**)  Supplementary Data 4

Genes (6): NEK8, IL33R, MTHFD1, SDCCAG8, SNRPD1, CCDC15
Column: 41467_2021_22975_MOESM7_ESM.xlsx-4_Genesets_used-Unnamed_561
Caption: the core eTreg cell genes, including BATF, CCND2, CCR8, TNFRSF18, and VDR, (Supplementary Data **4**)  Supplementary Data 4

Genes (6): GATA3, PLA2G4B, TASL, SNX10, PLAAT3, IKBKB
Column: 41467_2021_22975_MOESM7_ESM.xlsx-4_Genesets_used-Unnamed_562
Caption: the core eTreg cell genes, including BATF, CCND2, CCR8, TNFRSF18, and VDR, (Supplementary Data **4**)  Supplementary Data 4

Genes (5): UBXN8, ARFGAP3, OPTC, FOXA1, SNX5
Column: 41467_2021_22975_MOESM7_ESM.xlsx-4_Genesets_used-Unnamed_564
Caption: the core eTreg cell genes, including BATF, CCND2, CCR8, TNFRSF18, and VDR, (Supplementary Data **4**)  Supplementary Data 4

Genes (6): CABLES1, SLC43A2, SOCS1, MRM1, MBOAT1, FGD6
Column: 41467_2021_22975_MOESM7_ESM.xlsx-4_Genesets_used-Unnamed_565
Caption: the core eTreg cell genes, including BATF, CCND2, CCR8, TNFRSF18, and VDR, (Supplementary Data **4**)  Supplementary Data 4

Genes (6): TPM4, RPL21, EDNRB, ITGAL, BDH1, SOCS2
Column: 41467_2021_22975_MOESM7_ESM.xlsx-4_Genesets_used-Unnamed_566
Caption: the core eTreg cell genes, including BATF, CCND2, CCR8, TNFRSF18, and VDR, (Supplementary Data **4**)  Supplementary Data 4

Genes (5): PRKAR1A, TNS3, TCEAL9, SOS1, LAMP1
Column: 41467_2021_22975_MOESM7_ESM.xlsx-4_Genesets_used-Unnamed_567
Caption: the core eTreg cell genes, including BATF, CCND2, CCR8, TNFRSF18, and VDR, (Supplementary Data **4**)  Supplementary Data 4

Genes (6): STAC, ACRBP, BCL7A, GFOD1, TBC1D19, SP1
Column: 41467_2021_22975_MOESM7_ESM.xlsx-4_Genesets_used-Unnamed_568
Caption: the core eTreg cell genes, including BATF, CCND2, CCR8, TNFRSF18, and VDR, (Supplementary Data **4**)  Supplementary Data 4

Genes (6): TTBK1, AFG2A, CCNG1, BAG3, LAIR1, ACP5
Column: 41467_2021_22975_MOESM7_ESM.xlsx-4_Genesets_used-Unnamed_570
Caption: the core eTreg cell genes, including BATF, CCND2, CCR8, TNFRSF18, and VDR, (Supplementary Data **4**)  Supplementary Data 4

Genes (6): SPN, TRPV2, TXNDC17, MAGI1, RPS27A, SETD6
Column: 41467_2021_22975_MOESM7_ESM.xlsx-4_Genesets_used-Unnamed_571
Caption: the core eTreg cell genes, including BATF, CCND2, CCR8, TNFRSF18, and VDR, (Supplementary Data **4**)  Supplementary Data 4

Genes (6): GRAMD2B, TLR5, GGH, SPSB1, NOTCH1, TAMALIN
Column: 41467_2021_22975_MOESM7_ESM.xlsx-4_Genesets_used-Unnamed_572
Caption: the core eTreg cell genes, including BATF, CCND2, CCR8, TNFRSF18, and VDR, (Supplementary Data **4**)  Supplementary Data 4

Genes (6): CXCL13, SPTLC2, CRYAA, CDC42EP3, FBXL19, STK38
Column: 41467_2021_22975_MOESM7_ESM.xlsx-4_Genesets_used-Unnamed_573
Caption: the core eTreg cell genes, including BATF, CCND2, CCR8, TNFRSF18, and VDR, (Supplementary Data **4**)  Supplementary Data 4

Genes (6): MYO1E, SNX5, MYL6B, SRD5A1, PKP4, PNP
Column: 41467_2021_22975_MOESM7_ESM.xlsx-4_Genesets_used-Unnamed_574
Caption: the core eTreg cell genes, including BATF, CCND2, CCR8, TNFRSF18, and VDR, (Supplementary Data **4**)  Supplementary Data 4

Genes (6): SREK1IP1, ARFGAP3, STAMBP, RPS25, DIRAS3, SLC12A7
Column: 41467_2021_22975_MOESM7_ESM.xlsx-4_Genesets_used-Unnamed_575
Caption: the core eTreg cell genes, including BATF, CCND2, CCR8, TNFRSF18, and VDR, (Supplementary Data **4**)  Supplementary Data 4

Genes (6): SRM, PIGP, PTCHD1, NLRP5, BRCA1, TONSL
Column: 41467_2021_22975_MOESM7_ESM.xlsx-4_Genesets_used-Unnamed_576
Caption: the core eTreg cell genes, including BATF, CCND2, CCR8, TNFRSF18, and VDR, (Supplementary Data **4**)  Supplementary Data 4

Genes (6): LARP7, CEP68, XIRP1, RIDA, HSD17B7, SRPRB
Column: 41467_2021_22975_MOESM7_ESM.xlsx-4_Genesets_used-Unnamed_577
Caption: the core eTreg cell genes, including BATF, CCND2, CCR8, TNFRSF18, and VDR, (Supplementary Data **4**)  Supplementary Data 4

Genes (5): FRRS1, ASPH, MYRIP, SRXN1, TXLNB
Column: 41467_2021_22975_MOESM7_ESM.xlsx-4_Genesets_used-Unnamed_578
Caption: the core eTreg cell genes, including BATF, CCND2, CCR8, TNFRSF18, and VDR, (Supplementary Data **4**)  Supplementary Data 4

Genes (5): STARD4, LRG1, BPHL, THRSP, NR3C1
Column: 41467_2021_22975_MOESM7_ESM.xlsx-4_Genesets_used-Unnamed_579
Caption: the core eTreg cell genes, including BATF, CCND2, CCR8, TNFRSF18, and VDR, (Supplementary Data **4**)  Supplementary Data 4

Genes (5): STIL, NOL10, ARAP2, PKP3, FOXB1
Column: 41467_2021_22975_MOESM7_ESM.xlsx-4_Genesets_used-Unnamed_580
Caption: the core eTreg cell genes, including BATF, CCND2, CCR8, TNFRSF18, and VDR, (Supplementary Data **4**)  Supplementary Data 4

Genes (5): CLEC7A, STIP1, SYTL2, RPS4X, SNX11
Column: 41467_2021_22975_MOESM7_ESM.xlsx-4_Genesets_used-Unnamed_581
Caption: the core eTreg cell genes, including BATF, CCND2, CCR8, TNFRSF18, and VDR, (Supplementary Data **4**)  Supplementary Data 4

Genes (6): NES, PSAT1, NIPAL4, PKM, STK3, RPL32
Column: 41467_2021_22975_MOESM7_ESM.xlsx-4_Genesets_used-Unnamed_582
Caption: the core eTreg cell genes, including BATF, CCND2, CCR8, TNFRSF18, and VDR, (Supplementary Data **4**)  Supplementary Data 4

Genes (6): CYTIP, STRADB, BMP1, PDIA6, CCDC80, CYP7B1
Column: 41467_2021_22975_MOESM7_ESM.xlsx-4_Genesets_used-Unnamed_583
Caption: the core eTreg cell genes, including BATF, CCND2, CCR8, TNFRSF18, and VDR, (Supplementary Data **4**)  Supplementary Data 4

Genes (5): STMN1, DNAJB13, STT3B, ZBED2, PI16
Column: 41467_2021_22975_MOESM7_ESM.xlsx-4_Genesets_used-Unnamed_584
Caption: the core eTreg cell genes, including BATF, CCND2, CCR8, TNFRSF18, and VDR, (Supplementary Data **4**)  Supplementary Data 4

Genes (5): REM1, ALAD, STX11, ANKRD50, XKRX
Column: 41467_2021_22975_MOESM7_ESM.xlsx-4_Genesets_used-Unnamed_585
Caption: the core eTreg cell genes, including BATF, CCND2, CCR8, TNFRSF18, and VDR, (Supplementary Data **4**)  Supplementary Data 4

Genes (6): STX12, DUSP7, TMEM135, THADA, CADM1, PBXIP1
Column: 41467_2021_22975_MOESM7_ESM.xlsx-4_Genesets_used-Unnamed_586
Caption: the core eTreg cell genes, including BATF, CCND2, CCR8, TNFRSF18, and VDR, (Supplementary Data **4**)  Supplementary Data 4

Genes (5): SUMO3, TNFRSF18, CAV2, PTP4A2, KCND1
Column: 41467_2021_22975_MOESM7_ESM.xlsx-4_Genesets_used-Unnamed_587
Caption: the core eTreg cell genes, including BATF, CCND2, CCR8, TNFRSF18, and VDR, (Supplementary Data **4**)  Supplementary Data 4

Genes (6): MYO1B, TCF4, SUMO4, SYTL1, RPL23, PRMT2
Column: 41467_2021_22975_MOESM7_ESM.xlsx-4_Genesets_used-Unnamed_588
Caption: the core eTreg cell genes, including BATF, CCND2, CCR8, TNFRSF18, and VDR, (Supplementary Data **4**)  Supplementary Data 4

Genes (6): NCAPD2, UCP2, PDGFA, PRMT7, PIP4K2A, SURF4
Column: 41467_2021_22975_MOESM7_ESM.xlsx-4_Genesets_used-Unnamed_589
Caption: the core eTreg cell genes, including BATF, CCND2, CCR8, TNFRSF18, and VDR, (Supplementary Data **4**)  Supplementary Data 4

Genes (5): C2CD4A, SUSD1, ENTPD5, SRGAP2, IL12RB1
Column: 41467_2021_22975_MOESM7_ESM.xlsx-4_Genesets_used-Unnamed_590
Caption: the core eTreg cell genes, including BATF, CCND2, CCR8, TNFRSF18, and VDR, (Supplementary Data **4**)  Supplementary Data 4

Genes (6): RAB29, PIAS3, RASA2, MT-ND2, SWT1, GK
Column: 41467_2021_22975_MOESM7_ESM.xlsx-4_Genesets_used-Unnamed_591
Caption: the core eTreg cell genes, including BATF, CCND2, CCR8, TNFRSF18, and VDR, (Supplementary Data **4**)  Supplementary Data 4

Genes (6): RPL30, TRPS1, TBC1D8, SYNE3, REEP5, RAPGEF4
Column: 41467_2021_22975_MOESM7_ESM.xlsx-4_Genesets_used-Unnamed_592
Caption: the core eTreg cell genes, including BATF, CCND2, CCR8, TNFRSF18, and VDR, (Supplementary Data **4**)  Supplementary Data 4

Genes (5): CRBN, CEP250, CD177, COX7A2L, TAB2
Column: 41467_2021_22975_MOESM7_ESM.xlsx-4_Genesets_used-Unnamed_593
Caption: the core eTreg cell genes, including BATF, CCND2, CCR8, TNFRSF18, and VDR, (Supplementary Data **4**)  Supplementary Data 4

Genes (6): BLVRB, C2CD4B, TTC3, NAA20, ERC1, TACC1
Column: 41467_2021_22975_MOESM7_ESM.xlsx-4_Genesets_used-Unnamed_594
Caption: the core eTreg cell genes, including BATF, CCND2, CCR8, TNFRSF18, and VDR, (Supplementary Data **4**)  Supplementary Data 4

Genes (5): JAK2, SEC14L6, TULP3, TUBB2B, TAF4B
Column: 41467_2021_22975_MOESM7_ESM.xlsx-4_Genesets_used-Unnamed_595
Caption: the core eTreg cell genes, including BATF, CCND2, CCR8, TNFRSF18, and VDR, (Supplementary Data **4**)  Supplementary Data 4

Genes (5): RXRA, PROB1, RCBTB1, TALDO1, SRPRA
Column: 41467_2021_22975_MOESM7_ESM.xlsx-4_Genesets_used-Unnamed_596
Caption: the core eTreg cell genes, including BATF, CCND2, CCR8, TNFRSF18, and VDR, (Supplementary Data **4**)  Supplementary Data 4

Genes (5): VILL, SHE, ATP1B3, TARS1, EMILIN1
Column: 41467_2021_22975_MOESM7_ESM.xlsx-4_Genesets_used-Unnamed_597
Caption: the core eTreg cell genes, including BATF, CCND2, CCR8, TNFRSF18, and VDR, (Supplementary Data **4**)  Supplementary Data 4

Genes (5): TBCB, JDP2, EIF2S1, GPR107, PARP3
Column: 41467_2021_22975_MOESM7_ESM.xlsx-4_Genesets_used-Unnamed_599
Caption: the core eTreg cell genes, including BATF, CCND2, CCR8, TNFRSF18, and VDR, (Supplementary Data **4**)  Supplementary Data 4

Genes (5): TBK1, UBXN10, RNH1, RPL18A, SYNGR2
Column: 41467_2021_22975_MOESM7_ESM.xlsx-4_Genesets_used-Unnamed_600
Caption: the core eTreg cell genes, including BATF, CCND2, CCR8, TNFRSF18, and VDR, (Supplementary Data **4**)  Supplementary Data 4

Genes (6): PA2G4, ARSB, MMS22L, REXO2, ZBTB32, TESMIN
Column: 41467_2021_22975_MOESM7_ESM.xlsx-4_Genesets_used-Unnamed_602
Caption: the core eTreg cell genes, including BATF, CCND2, CCR8, TNFRSF18, and VDR, (Supplementary Data **4**)  Supplementary Data 4

Genes (6): IL6ST, TNFRSF9, SP6, PARP12, RGS9, TFDP1
Column: 41467_2021_22975_MOESM7_ESM.xlsx-4_Genesets_used-Unnamed_603
Caption: the core eTreg cell genes, including BATF, CCND2, CCR8, TNFRSF18, and VDR, (Supplementary Data **4**)  Supplementary Data 4

Genes (5): RIPK1, NR4A2, RPL13, CDK14, TGFBR1
Column: 41467_2021_22975_MOESM7_ESM.xlsx-4_Genesets_used-Unnamed_604
Caption: the core eTreg cell genes, including BATF, CCND2, CCR8, TNFRSF18, and VDR, (Supplementary Data **4**)  Supplementary Data 4

Genes (5): COLGALT1, SLC3A2, IL1R2, RSAD2, THUMPD2
Column: 41467_2021_22975_MOESM7_ESM.xlsx-4_Genesets_used-Unnamed_606
Caption: the core eTreg cell genes, including BATF, CCND2, CCR8, TNFRSF18, and VDR, (Supplementary Data **4**)  Supplementary Data 4

Genes (6): IL1R1, FBXW11, TIPARP, SMC4, ZNF235, PLLP
Column: 41467_2021_22975_MOESM7_ESM.xlsx-4_Genesets_used-Unnamed_607
Caption: the core eTreg cell genes, including BATF, CCND2, CCR8, TNFRSF18, and VDR, (Supplementary Data **4**)  Supplementary Data 4

Genes (6): TACC1, RAMP3, PROS1, ENO1, TKT, SOX4
Column: 41467_2021_22975_MOESM7_ESM.xlsx-4_Genesets_used-Unnamed_608
Caption: the core eTreg cell genes, including BATF, CCND2, CCR8, TNFRSF18, and VDR, (Supplementary Data **4**)  Supplementary Data 4

Genes (5): CPOX, LRRC32, PUM2, RAB11FIP1, TLR1
Column: 41467_2021_22975_MOESM7_ESM.xlsx-4_Genesets_used-Unnamed_609
Caption: the core eTreg cell genes, including BATF, CCND2, CCR8, TNFRSF18, and VDR, (Supplementary Data **4**)  Supplementary Data 4

Genes (5): STK39, PCYT2, NFATC2, CTTNBP2NL, TM6SF1
Column: 41467_2021_22975_MOESM7_ESM.xlsx-4_Genesets_used-Unnamed_610
Caption: the core eTreg cell genes, including BATF, CCND2, CCR8, TNFRSF18, and VDR, (Supplementary Data **4**)  Supplementary Data 4

Genes (6): RPL13A, TM9SF3, ZC3H12C, RNPEP, NDFIP1, RCN3
Column: 41467_2021_22975_MOESM7_ESM.xlsx-4_Genesets_used-Unnamed_611
Caption: the core eTreg cell genes, including BATF, CCND2, CCR8, TNFRSF18, and VDR, (Supplementary Data **4**)  Supplementary Data 4

Genes (6): ADPGK, MAP4K3, AKAP5, ARHGAP10, TMED2, APP
Column: 41467_2021_22975_MOESM7_ESM.xlsx-4_Genesets_used-Unnamed_612
Caption: the core eTreg cell genes, including BATF, CCND2, CCR8, TNFRSF18, and VDR, (Supplementary Data **4**)  Supplementary Data 4

Genes (5): TMEM123, CCR8, PTGIR, GSE1, SNX9
Column: 41467_2021_22975_MOESM7_ESM.xlsx-4_Genesets_used-Unnamed_613
Caption: the core eTreg cell genes, including BATF, CCND2, CCR8, TNFRSF18, and VDR, (Supplementary Data **4**)  Supplementary Data 4

Genes (5): TMEM237, UHRF1, PMCH, TANK, ETNK1
Column: 41467_2021_22975_MOESM7_ESM.xlsx-4_Genesets_used-Unnamed_614
Caption: the core eTreg cell genes, including BATF, CCND2, CCR8, TNFRSF18, and VDR, (Supplementary Data **4**)  Supplementary Data 4

Genes (5): MACC1, DECR2, SRSF6, MAPKAPK2, RPL36
Column: 41467_2021_22975_MOESM7_ESM.xlsx-4_Genesets_used-Unnamed_615
Caption: the core eTreg cell genes, including BATF, CCND2, CCR8, TNFRSF18, and VDR, (Supplementary Data **4**)  Supplementary Data 4

Genes (6): TMEM65, RPL35, LAYN, TNFSF10, DHX34, BRI3
Column: 41467_2021_22975_MOESM7_ESM.xlsx-4_Genesets_used-Unnamed_616
Caption: the core eTreg cell genes, including BATF, CCND2, CCR8, TNFRSF18, and VDR, (Supplementary Data **4**)  Supplementary Data 4

Genes (5): TNF, RPL26, ABCB8, ACKR4, CMTM3
Column: 41467_2021_22975_MOESM7_ESM.xlsx-4_Genesets_used-Unnamed_618
Caption: the core eTreg cell genes, including BATF, CCND2, CCR8, TNFRSF18, and VDR, (Supplementary Data **4**)  Supplementary Data 4

Genes (5): ANTXR2, TNFSF12-TNFSF13, HSDL1, PI4KA, TEX9
Column: 41467_2021_22975_MOESM7_ESM.xlsx-4_Genesets_used-Unnamed_620
Caption: the core eTreg cell genes, including BATF, CCND2, CCR8, TNFRSF18, and VDR, (Supplementary Data **4**)  Supplementary Data 4

Genes (5): NT5E, TNFSF13, ITPK1, RPS7, HMGCS1
Column: 41467_2021_22975_MOESM7_ESM.xlsx-4_Genesets_used-Unnamed_621
Caption: the core eTreg cell genes, including BATF, CCND2, CCR8, TNFRSF18, and VDR, (Supplementary Data **4**)  Supplementary Data 4

Genes (6): TNFRSF13B, PPL, SIRT2, RPL5, TNFSF8, COQ8A
Column: 41467_2021_22975_MOESM7_ESM.xlsx-4_Genesets_used-Unnamed_622
Caption: the core eTreg cell genes, including BATF, CCND2, CCR8, TNFRSF18, and VDR, (Supplementary Data **4**)  Supplementary Data 4

Genes (5): MSI2, FAM3C, TOMM22, TPCN1, EPHB6
Column: 41467_2021_22975_MOESM7_ESM.xlsx-4_Genesets_used-Unnamed_624
Caption: the core eTreg cell genes, including BATF, CCND2, CCR8, TNFRSF18, and VDR, (Supplementary Data **4**)  Supplementary Data 4

Genes (5): TYRO3, PAWR, SOCS3, KIFC1, TOP1
Column: 41467_2021_22975_MOESM7_ESM.xlsx-4_Genesets_used-Unnamed_625
Caption: the core eTreg cell genes, including BATF, CCND2, CCR8, TNFRSF18, and VDR, (Supplementary Data **4**)  Supplementary Data 4

Genes (5): SCPEP1, ABI3, TOP2A, UGP2, ACTR1A
Column: 41467_2021_22975_MOESM7_ESM.xlsx-4_Genesets_used-Unnamed_626
Caption: the core eTreg cell genes, including BATF, CCND2, CCR8, TNFRSF18, and VDR, (Supplementary Data **4**)  Supplementary Data 4

Genes (5): EHD3, TPM3, APBB2, LBH, GPLD1
Column: 41467_2021_22975_MOESM7_ESM.xlsx-4_Genesets_used-Unnamed_629
Caption: the core eTreg cell genes, including BATF, CCND2, CCR8, TNFRSF18, and VDR, (Supplementary Data **4**)  Supplementary Data 4

Genes (5): RAB43, TPST2, ELOVL6, WDR82, MVP
Column: 41467_2021_22975_MOESM7_ESM.xlsx-4_Genesets_used-Unnamed_630
Caption: the core eTreg cell genes, including BATF, CCND2, CCR8, TNFRSF18, and VDR, (Supplementary Data **4**)  Supplementary Data 4

Genes (5): NAAA, KRTAP19-4, MAGED2, IMPA1, TRADD
Column: 41467_2021_22975_MOESM7_ESM.xlsx-4_Genesets_used-Unnamed_631
Caption: the core eTreg cell genes, including BATF, CCND2, CCR8, TNFRSF18, and VDR, (Supplementary Data **4**)  Supplementary Data 4

Genes (5): FPGS, PNN, NT5DC2, GXYLT1, TRAK2
Column: 41467_2021_22975_MOESM7_ESM.xlsx-4_Genesets_used-Unnamed_632
Caption: the core eTreg cell genes, including BATF, CCND2, CCR8, TNFRSF18, and VDR, (Supplementary Data **4**)  Supplementary Data 4

Genes (5): TEX2, NUCB2, ETV3, TRIM22, IRF7
Column: 41467_2021_22975_MOESM7_ESM.xlsx-4_Genesets_used-Unnamed_634
Caption: the core eTreg cell genes, including BATF, CCND2, CCR8, TNFRSF18, and VDR, (Supplementary Data **4**)  Supplementary Data 4

Genes (5): AMPD3, LPGAT1, STAP1, TRMT5, ETFBKMT
Column: 41467_2021_22975_MOESM7_ESM.xlsx-4_Genesets_used-Unnamed_636
Caption: the core eTreg cell genes, including BATF, CCND2, CCR8, TNFRSF18, and VDR, (Supplementary Data **4**)  Supplementary Data 4

Genes (5): MXD4, RFLNB, SOAT1, TRUB1, RPL31
Column: 41467_2021_22975_MOESM7_ESM.xlsx-4_Genesets_used-Unnamed_637
Caption: the core eTreg cell genes, including BATF, CCND2, CCR8, TNFRSF18, and VDR, (Supplementary Data **4**)  Supplementary Data 4

Genes (5): TSPAN18, ESPN, FNBP1, CTSA, TMEM184B
Column: 41467_2021_22975_MOESM7_ESM.xlsx-4_Genesets_used-Unnamed_639
Caption: the core eTreg cell genes, including BATF, CCND2, CCR8, TNFRSF18, and VDR, (Supplementary Data **4**)  Supplementary Data 4

Genes (5): PTPN6, RPLP2, TSHZ1, POLR1F, PRKCH
Column: 41467_2021_22975_MOESM7_ESM.xlsx-4_Genesets_used-Unnamed_642
Caption: the core eTreg cell genes, including BATF, CCND2, CCR8, TNFRSF18, and VDR, (Supplementary Data **4**)  Supplementary Data 4

Genes (5): STXBP1, TWSG1, ATAD3A, WWP1, CST3
Column: 41467_2021_22975_MOESM7_ESM.xlsx-4_Genesets_used-Unnamed_643
Caption: the core eTreg cell genes, including BATF, CCND2, CCR8, TNFRSF18, and VDR, (Supplementary Data **4**)  Supplementary Data 4

Genes (5): MAGED1, TXN, BIRC3, MIMS2, GPR132
Column: 41467_2021_22975_MOESM7_ESM.xlsx-4_Genesets_used-Unnamed_644
Caption: the core eTreg cell genes, including BATF, CCND2, CCR8, TNFRSF18, and VDR, (Supplementary Data **4**)  Supplementary Data 4

Genes (5): SPDL1, SLC22A5, ADAM19, TXNRD1, EPS15L1
Column: 41467_2021_22975_MOESM7_ESM.xlsx-4_Genesets_used-Unnamed_646
Caption: the core eTreg cell genes, including BATF, CCND2, CCR8, TNFRSF18, and VDR, (Supplementary Data **4**)  Supplementary Data 4

Genes (5): UAP1L1, IL1RAP, RRAGD, GLB1, DPEP1
Column: 41467_2021_22975_MOESM7_ESM.xlsx-4_Genesets_used-Unnamed_647
Caption: the core eTreg cell genes, including BATF, CCND2, CCR8, TNFRSF18, and VDR, (Supplementary Data **4**)  Supplementary Data 4

Genes (5): UBALD2, FMOD, TXNDC5, HDGFL3, IFT74
Column: 41467_2021_22975_MOESM7_ESM.xlsx-4_Genesets_used-Unnamed_649
Caption: the core eTreg cell genes, including BATF, CCND2, CCR8, TNFRSF18, and VDR, (Supplementary Data **4**)  Supplementary Data 4

Genes (5): WDR81, UBE2W, DBP, IFFO2, TBC1D1
Column: 41467_2021_22975_MOESM7_ESM.xlsx-4_Genesets_used-Unnamed_652
Caption: the core eTreg cell genes, including BATF, CCND2, CCR8, TNFRSF18, and VDR, (Supplementary Data **4**)  Supplementary Data 4

Genes (5): DTX1, UGP2, PRDX4, NBN, BSCL2
Column: 41467_2021_22975_MOESM7_ESM.xlsx-4_Genesets_used-Unnamed_655
Caption: the core eTreg cell genes, including BATF, CCND2, CCR8, TNFRSF18, and VDR, (Supplementary Data **4**)  Supplementary Data 4

Genes (5): HLF, COL9A3, RABGEF1, PIK3CD, ULBP1
Column: 41467_2021_22975_MOESM7_ESM.xlsx-4_Genesets_used-Unnamed_656
Caption: the core eTreg cell genes, including BATF, CCND2, CCR8, TNFRSF18, and VDR, (Supplementary Data **4**)  Supplementary Data 4

Genes (5): URB2, TPM3, ASAP1, SSR1, FUCA1
Column: 41467_2021_22975_MOESM7_ESM.xlsx-4_Genesets_used-Unnamed_659
Caption: the core eTreg cell genes, including BATF, CCND2, CCR8, TNFRSF18, and VDR, (Supplementary Data **4**)  Supplementary Data 4

Genes (5): RPS29, USO1, RTP4, LPCAT1, WDFY1
Column: 41467_2021_22975_MOESM7_ESM.xlsx-4_Genesets_used-Unnamed_660
Caption: the core eTreg cell genes, including BATF, CCND2, CCR8, TNFRSF18, and VDR, (Supplementary Data **4**)  Supplementary Data 4

Genes (5): RPS11, EPHA2, FBXO6, USP5, CENPB
Column: 41467_2021_22975_MOESM7_ESM.xlsx-4_Genesets_used-Unnamed_662
Caption: the core eTreg cell genes, including BATF, CCND2, CCR8, TNFRSF18, and VDR, (Supplementary Data **4**)  Supplementary Data 4

Genes (5): VAMP4, ZNRF1, VDR, SPATA13, SMC3
Column: 41467_2021_22975_MOESM7_ESM.xlsx-4_Genesets_used-Unnamed_664
Caption: the core eTreg cell genes, including BATF, CCND2, CCR8, TNFRSF18, and VDR, (Supplementary Data **4**)  Supplementary Data 4

Genes (5): FURIN, RPS16, VARS1, ST8SIA4, INSR
Column: 41467_2021_22975_MOESM7_ESM.xlsx-4_Genesets_used-Unnamed_666
Caption: the core eTreg cell genes, including BATF, CCND2, CCR8, TNFRSF18, and VDR, (Supplementary Data **4**)  Supplementary Data 4

Genes (5): RNF168, ZCCHC24, MTMR7, VAV3, CTRL
Column: 41467_2021_22975_MOESM7_ESM.xlsx-4_Genesets_used-Unnamed_667
Caption: the core eTreg cell genes, including BATF, CCND2, CCR8, TNFRSF18, and VDR, (Supplementary Data **4**)  Supplementary Data 4

Genes (5): WDR33, VEGFA, SDF4, RPS14, MAD2L1
Column: 41467_2021_22975_MOESM7_ESM.xlsx-4_Genesets_used-Unnamed_669
Caption: the core eTreg cell genes, including BATF, CCND2, CCR8, TNFRSF18, and VDR, (Supplementary Data **4**)  Supplementary Data 4

Genes (5): SYNRG, ABR, VKORC1L1, PVR, RASSF8
Column: 41467_2021_22975_MOESM7_ESM.xlsx-4_Genesets_used-Unnamed_671
Caption: the core eTreg cell genes, including BATF, CCND2, CCR8, TNFRSF18, and VDR, (Supplementary Data **4**)  Supplementary Data 4

Genes (5): TARS2, M6PR, VPS54, RPS15, CYB561A3
Column: 41467_2021_22975_MOESM7_ESM.xlsx-4_Genesets_used-Unnamed_674
Caption: the core eTreg cell genes, including BATF, CCND2, CCR8, TNFRSF18, and VDR, (Supplementary Data **4**)  Supplementary Data 4

Genes (5): MVB12A, WARS1, RNH1, SLC39A8, CKAP4
Column: 41467_2021_22975_MOESM7_ESM.xlsx-4_Genesets_used-Unnamed_675
Caption: the core eTreg cell genes, including BATF, CCND2, CCR8, TNFRSF18, and VDR, (Supplementary Data **4**)  Supplementary Data 4

Genes (5): TAF4B, WBP4, CERK, ARSI, SLC33A1
Column: 41467_2021_22975_MOESM7_ESM.xlsx-4_Genesets_used-Unnamed_678
Caption: the core eTreg cell genes, including BATF, CCND2, CCR8, TNFRSF18, and VDR, (Supplementary Data **4**)  Supplementary Data 4

Genes (5): YAE1, ADPRM, WDR1, GPD2, SAR1B
Column: 41467_2021_22975_MOESM7_ESM.xlsx-4_Genesets_used-Unnamed_679
Caption: the core eTreg cell genes, including BATF, CCND2, CCR8, TNFRSF18, and VDR, (Supplementary Data **4**)  Supplementary Data 4

Genes (5): ANXA7, YWHAG, RPS17, FIGNL1, ID1
Column: 41467_2021_22975_MOESM7_ESM.xlsx-4_Genesets_used-Unnamed_685
Caption: the core eTreg cell genes, including BATF, CCND2, CCR8, TNFRSF18, and VDR, (Supplementary Data **4**)  Supplementary Data 4

Genes (5): CKMT2, YWHAH, CENPA, RINL, AMER1
Column: 41467_2021_22975_MOESM7_ESM.xlsx-4_Genesets_used-Unnamed_686
Caption: the core eTreg cell genes, including BATF, CCND2, CCR8, TNFRSF18, and VDR, (Supplementary Data **4**)  Supplementary Data 4

Genes (5): SLC43A3, PGGHG, ARID5A, NDN, MAP3K20
Column: 41467_2021_22975_MOESM7_ESM.xlsx-4_Genesets_used-Unnamed_688
Caption: the core eTreg cell genes, including BATF, CCND2, CCR8, TNFRSF18, and VDR, (Supplementary Data **4**)  Supplementary Data 4

Genes (5): CDIPT, ZDHHC9, CAPNS1, CALHM6, CRTAM
Column: 41467_2021_22975_MOESM7_ESM.xlsx-4_Genesets_used-Unnamed_691
Caption: the core eTreg cell genes, including BATF, CCND2, CCR8, TNFRSF18, and VDR, (Supplementary Data **4**)  Supplementary Data 4

Genes (5): HCLS1, ACP2, RPL12, BTF3L4, ZFP69
Column: 41467_2021_22975_MOESM7_ESM.xlsx-4_Genesets_used-Unnamed_692
Caption: the core eTreg cell genes, including BATF, CCND2, CCR8, TNFRSF18, and VDR, (Supplementary Data **4**)  Supplementary Data 4

Genes (5): MAFK, NEIL1, RRAS, ZHX1, SP6
Column: 41467_2021_22975_MOESM7_ESM.xlsx-4_Genesets_used-Unnamed_693
Caption: the core eTreg cell genes, including BATF, CCND2, CCR8, TNFRSF18, and VDR, (Supplementary Data **4**)  Supplementary Data 4

Genes (5): KLHL25, DLX5, ZHX1-C8orf76, ACSS2, SRGAP2
Column: 41467_2021_22975_MOESM7_ESM.xlsx-4_Genesets_used-Unnamed_694
Caption: the core eTreg cell genes, including BATF, CCND2, CCR8, TNFRSF18, and VDR, (Supplementary Data **4**)  Supplementary Data 4

Genes (5): P2RX3, PERM1, KNSTRN, CAPZB, ZNF101
Column: 41467_2021_22975_MOESM7_ESM.xlsx-4_Genesets_used-Unnamed_695
Caption: the core eTreg cell genes, including BATF, CCND2, CCR8, TNFRSF18, and VDR, (Supplementary Data **4**)  Supplementary Data 4

Genes (5): PPT1, NFIB, ZNF280C, GDE1, ARMCX2
Column: 41467_2021_22975_MOESM7_ESM.xlsx-4_Genesets_used-Unnamed_697
Caption: the core eTreg cell genes, including BATF, CCND2, CCR8, TNFRSF18, and VDR, (Supplementary Data **4**)  Supplementary Data 4

Genes (5): PDIA4, RIPOR2, ZNF593, UBE2V2, N4BP1
Column: 41467_2021_22975_MOESM7_ESM.xlsx-4_Genesets_used-Unnamed_698
Caption: the core eTreg cell genes, including BATF, CCND2, CCR8, TNFRSF18, and VDR, (Supplementary Data **4**)  Supplementary Data 4

Genes (56): BCL2, LRRC32, SATB1, VDR, HLA-DRA, LGALS3, KLRG1, LGALS1, IL1R1, ICOS, CD40LG, IL2RA, HAVCR2, CTLA4, TRIB1, TNFRSF9, FCRL3, IKZF4, TIGIT, KLRB1, IKZF2, FGL2, STING1, CCR7, CCR8, IL2RB, SOCS1, BACH2, DUSP4, TGFB1, LAYN, CCR5, PRDM1, FOXP3, IL7R, TNFRSF1B, TCF7, LAG3, NKG7, CCL5, GZMB, STAT3, TNFRSF4, IL12RB2, IL10, TNFRSF18, EBI3, RTKN2, ID2, CXCR3, IRF4, UTS2, THEMIS, BATF, PDCD1, ENTPD1
Column: 41467_2021_22975_MOESM10_ESM.xlsx-Figure_2b-Unnamed_1

Genes (54): MAGEH1, LGALS1, FCRL3, FGL2, TRIB1, VDR, IKZF4, KLRB1, IL10, IRF4, TGFB1, CCL5, CD40LG, IL1R1, HLA-DRA, ICOS, ENTPD1, SATB1, THEMIS, BATF, BACH2, ID2, HAVCR2, IL12RB2, CCR8, LGALS3, FOXP3, PDCD1, GZMB, IL7R, CCR5, LAYN, IL2RA, CCR7, SOCS1, IKZF2, UTS2, DUSP4, LAG3, STING1, TIGIT, TNFRSF18, CXCR3, KLRG1, PRDM1, IL2RB, LRRC32, RTKN2, TNFRSF1B, NKG7, CTLA4, STAT3, TBX21, EBI3
Column: 41467_2021_22975_MOESM10_ESM.xlsx-Figure_6a-Unnamed_1

Genes (292): INPP5F, GLRX, ZNF282, CADM1, LXN, COL9A2, NHS, CD177, HS3ST3B1, TPP1, CCNB2, SNAP47, PCTP, CORO1B, YIPF1, TAFA2, TTBK1, CIT, CEACAM1, LTA, VDR, RRAGB, GCNT1, CD27, FCRL3, MAGEH1, ADAT2, GRSF1, BMAL2, NFE2L3, IKZF2, TIGIT, MAT2B, DPYSL2, GSK3B, VANGL1, CAVIN3, CENPM, SMAD1, STARD7, GTF3C6, MREG, TRIB1, LEPROT, PAQR4, RCBTB1, MYL6B, VWA5A, SOCS2, CLNK, ARL6IP5, TM9SF2, MCCC2, IL17REL, CYP7B1, JAKMIP1, SLC35E3, WDTC1, FAAH2, HJURP, PDCD1LG2, IL7, FNDC3B, CSF2RB, TRIM16, MAST4, ZNF334, NPTN, NTNG2, IL1R2, IL2RA, DCPS, NETO2, CTLA4, ACP5, ATP13A3, WSB1, RAD51AP1, FAS, NXT2, ZNF280D, THADA, RNF207, OSBP2, CTTNBP2NL, LAPTM4B, ENTPD1, CASQ1, HECW2, TNFRSF8, RNF145, CDH24, TNFRSF4, METTL8, CEP55, WDHD1, LHFPL6, SSTR3, SLC41A1, FAIM2, CABLES1, MELK, NDFIP2, CTSC, YIPF6, IL36R, MAP1LC3A, HTATIP2, SPATS2L, LRRC61, ADPRH, CSF1, CHST2, TNFRSF18, EML2, CD274, PAM, UXS1, HIBCH, TTC22, BATF, RASAL1, FLVCR2, RAB15, KAT2B, CREB3L2, LAYN, PRDX3, ACAA2, PIGU, FBXO45, ISOC1, IL2RB, IL33R, HPSE, PEX3, ETV7, RYBP, TMOD1, CARD16, ZBED2, ACTG2, FOXM1, CYB5B, ZMYND8, HAP1, PARK7, GNG4, PLA2G4C, SLC25A12, AURKA, SLC16A1, HADHB, NCAM1, GK, PARD6G, IKZF4, NCF4, RBKS, NCOA1, SPATC1, ITFG1, ZMAT3, IL21R, TP73, HAVCR2, EPOP, ATP2C1, MICAL2, INPP1, TFRC, SH3RF2, SEC24A, NFYC, CACNB2, ICA1, CRADD, TDRD3, SOX4, GNG8, SIRPG, KLHDC7B, ACSL4, RDH10, CD7, TBC1D8, ZG16B, AHCYL2, LIMA1, SGPP2, PTP4A3, CHRNA6, PTTG1, CDCA2, FLNB, GADD45A, CXCL13, SYT11, ECEL1, PHKA1, LEPR, MALT1, NUSAP1, XKRX, CALM3, GLB1, EGLN1, ZWINT, FOXP3, WHRN, PANX2, TPX2, PGM2, MINPP1, LY75, SECTM1, BIRC5, ACOX3, PAK2, PTGIR, FUCA2, AKAP5, KIF15, GLCCI1, PTPRJ, TRAF3, TOX2, GLDC, FKBP1A, LRG1, EBI3, CASP1, ZNF280C, NCALD, TMPRSS3, MGST2, TMPRSS6, CX3CR1, MKI67, TSPAN17, IL32, ICOS, SPATA24, LAX1, TSPAN5, ARHGEF12, MYO5C, IL12RB2, TADA3, SEPTIN3, LMCD1, TWIST1, FAM184A, TMEM140, ADAM10, KIF14, CHST7, SLC35F2, HPRT1, ACTA2, JAK1, TMEM184C, HIVEP3, FOXA1, CCR8, TSLIG3B, ERI1, GTSF1L, TMT1A, CDK6, CGA, ARHGEF4, COX10, NAB1, PPM1G, USP51, DIRAS3, BCL2L1, ZC3H12C, HSDL2, DLGAP5, TST, F5, TNFRSF9, PDGFA, STAC, REXO2, HOXA1, ETFA, ZBTB38, TPMT, SSH1
Column: 41467_2021_22975_MOESM10_ESM.xlsx-Figure_6c-Unnamed_1

Paper: PMC8113485 (part 22 of 23)
